Gene lists read by software from the paper's tables and supplementary files (Rummagene). Names were converted to human gene symbols, whatever the organism studied; row order is not kept.

Genes (15): BCL6, ARHGEF6, ID2, FZD10, BIRC3, NOTCH3, COL4A4, SPINT1, TNXB, ALDH3B2, ETV1, H2BC5, DAPK2, IRF7, CD86
Column: 41598_2017_19010_MOESM14_ESM.xlsx-ZsG_vs_LN1-Unnamed_157
Caption: of each CoGE related to each 8 + 2 hallmarks. See also Supplementary Tables **7A**  Supplementary table 7A

Genes (24): MAP2K6, TMPRSS13, CLEC7A, FZD10, GABRP, IL15RA, ARRB1, IRF7, CXADR, MYH14, RSAD2, CASP1, H2BC5, COL4A4, BIRC3, STAT4, CCL2, GPR37, HLA-DPA1, CD86, TMPRSS4, SERPINB13, PDE4B, ATP6V1B1
Column: 41598_2017_19010_MOESM14_ESM.xlsx-ZsG_vs_LN1-Unnamed_159
Caption: of each CoGE related to each 8 + 2 hallmarks. See also Supplementary Tables **7A**  Supplementary table 7A

Genes (17): CAMK4, PLCB1, RASGRF1, THBS2, TBC1D1, IL1A, CCNE2, GLI2, ATP6V0C, NGF, CREB5, RBL1, CHRM3, CACNA2D1, SESN3, PPARA, NRG1
Column: 41598_2017_19010_MOESM14_ESM.xlsx-ZsG_vs_LN1-Unnamed_161
Caption: of each CoGE related to each 8 + 2 hallmarks. See also Supplementary Tables **7A**  Supplementary table 7A

Genes (12): NGF, IL1A, GLI2, AMOT, RASGRF1, PPARA, RBL1, NRG1, CACNA2D1, CREB5, PLCB1, CCNE2
Column: 41598_2017_19010_MOESM14_ESM.xlsx-ZsG_vs_LN1-Unnamed_163
Caption: of each CoGE related to each 8 + 2 hallmarks. See also Supplementary Tables **7A**  Supplementary table 7A

Genes (17): RBL1, ENPP1, SORT1, SIGLEC1, IL1A, SESN3, GLI2, CCNE2, CREB5, CADM1, RBMX, AMOT, PLCB1, CAMK4, UBE2S, NGF, NLRP3
Column: 41598_2017_19010_MOESM14_ESM.xlsx-ZsG_vs_LN1-Unnamed_165
Caption: of each CoGE related to each 8 + 2 hallmarks. See also Supplementary Tables **7A**  Supplementary table 7A

Genes (11): PPARA, TYMS, ENPP1, GLI2, NGF, PLCB1, CCNE2, AMOT, NRG1, RBL1, RASGRF1
Column: 41598_2017_19010_MOESM14_ESM.xlsx-ZsG_vs_LN1-Unnamed_167
Caption: of each CoGE related to each 8 + 2 hallmarks. See also Supplementary Tables **7A**  Supplementary table 7A

Genes (12): RASGRF1, PLCB1, CACNA2D1, CAMK4, CREB5, SIGLEC1, DLL1, ATP6V0C, THBS2, NGF, GLI2, CADM1
Column: 41598_2017_19010_MOESM14_ESM.xlsx-ZsG_vs_LN1-Unnamed_169
Caption: of each CoGE related to each 8 + 2 hallmarks. See also Supplementary Tables **7A**  Supplementary table 7A

Genes (24): ST6GALNAC5, CADM1, CAV1, UBE2S, RBL1, RBMX, WFS1, NGF, ARSB, RASGRF1, CHRM3, THBS2, CREB5, GPC1, CAMK4, NLRP3, ATP6V0C, PLCB1, PPARA, SIGLEC1, IQGAP3, IL1A, SORT1, PSMD2
Column: 41598_2017_19010_MOESM14_ESM.xlsx-ZsG_vs_LN1-Unnamed_171
Caption: of each CoGE related to each 8 + 2 hallmarks. See also Supplementary Tables **7A**  Supplementary table 7A

Genes (24): ENPP1, NRG1, RASGRF1, SORT1, ST6GALNAC5, PLCB1, NGF, SESN3, CAMK4, ARSB, NSD2, HYI, HS3ST3B1, PSMD2, CHRM3, CACNA2D1, TYMS, IL1A, THBS2, ATP6V0C, TBC1D1, PPARA, CCNE2, CREB5
Column: 41598_2017_19010_MOESM14_ESM.xlsx-ZsG_vs_LN1-Unnamed_173
Caption: of each CoGE related to each 8 + 2 hallmarks. See also Supplementary Tables **7A**  Supplementary table 7A

Genes (15): AMOT, SIGLEC1, GLI2, PLCB1, IL1A, THBS2, PPARA, NLRP3, CREB5, UBE2S, CAMK4, CADM1, CAV1, NGF, ATP6V0C
Column: 41598_2017_19010_MOESM14_ESM.xlsx-ZsG_vs_LN1-Unnamed_175
Caption: of each CoGE related to each 8 + 2 hallmarks. See also Supplementary Tables **7A**  Supplementary table 7A

Genes (6): RBL1, BMP2K, CCNE2, CREB5, GLI2, NSD2
Column: 41598_2017_19010_MOESM14_ESM.xlsx-ZsG_vs_LN1-Unnamed_177
Caption: of each CoGE related to each 8 + 2 hallmarks. See also Supplementary Tables **7A**  Supplementary table 7A

Genes (15): THBS2, PPARA, PLCB1, FANCB, SERPINB2, ATP6V0C, IL1A, SNCA, CREB5, PSMD2, NLRP3, CCNE2, CAV1, CAMK4, CACNA2D1
Column: 41598_2017_19010_MOESM14_ESM.xlsx-ZsG_vs_LN1-Unnamed_179
Caption: of each CoGE related to each 8 + 2 hallmarks. See also Supplementary Tables **7A**  Supplementary table 7A

Genes (267): OCRL, IL2RB, ITCH, CD40, SMAD6, CPT1B, FZD4, RASA3, FOXO4, CYP7B1, LPAR1, COL6A2, COL6A3, AGAP2, CACNA2D4, STX1B, MRAS, SIPA1L2, ITGB2, BDNF, IGFBP3, SPRED3, STAT1, MMP2, CFLAR, IL1R1, PDGFD, ICAM1, CLCF1, PORCN, CD8A, IL18R1, INHBA, FAAH, SOCS1, NGFR, INPP5J, DLG4, HRH1, ATP6V1E1, IL1R2, VANGL2, TCIRG1, PRKCQ, PDGFRB, PKN1, WNT7B, NOD2, CACNA1B, PTPRR, RYR1, TCF7L2, JAK3, MTM1, CRY1, IL6, COL3A1, PGK1, PFKFB4, ATP6V0D2, PHLPP2, DUSP3, RORA, IL2RG, EPHA2, EREG, COL6A1, GNG4, SDC4, RPS6KA2, DGKG, MAGI2, PI4KA, CPT1A, WNT16, ORAI3, CACNG7, DNM1, FYB1, PRKCD, JAK2, GNAO1, FYN, CACNB3, P2RX4, CYP2J2, DCN, ALOX5, FLNB, SHISA5, LCK, KL, CASP7, SIPA1, TNNC2, IL7R, FGF13, PAK6, PLAU, DGKI, WTIP, WNT3, PIK3AP1, INHBB, STRADB, TIAM1, KSR1, GABRG1, GABRA2, HHIP, TEC, IL13RA1, TIMP1, NLK, RRAGD, FZD7, ITGA2B, ITGA4, KAT2B, MYD88, CCNE1, STAT5A, TNC, NOTCH4, ACACB, SLC16A10, ADCY7, CYP11A1, ACSL4, PKN3, NTRK2, ERCC2, FADS2, COL5A2, CPT1C, NCOA1, FPR1, COL1A1, FGF2, OLR1, BCL3, RELB, HMOX1, RRAS, AKT3, TGFB2, LIFR, ITGA7, LAMA1, PRKCE, UNC13A, ADRA1D, FZD9, SERPINE1, ATP6V0E2, KITLG, SORBS1, ITGB7, THBS3, WNT5A, RAC2, CCL5, PTAFR, STXBP1, TEAD2, FOXO6, PPARG, MMP7, IL24, CD47, SPHK2, PAK3, GABRA3, MAPK11, BMP8B, TAF1, INHBC, MYLK, EHHADH, TCF7, ENO2, IL11, PTGFR, PLTP, ADCY6, CXCL8, HSD11B1, CXCL12, TNFRSF11A, CACNG8, IL6ST, COL5A3, DUSP8, SHC3, PLCG2, TH, FGFR1, TNFAIP3, ATP1B1, RAPGEF2, ACSL5, DUSP2, IL7, GNG11, ITGA11, DAAM2, TBL1X, TF, INPP1, GNB5, TLR4, SLC8A1, ATP2B4, CSF1, BNIP3, CXCL1, MAPK3, PMAIP1, IL15, GABBR2, LAMA4, IFNGR1, BID, TFRC, COL5A1, TAB3, ARAF, PARD6B, PLCE1, BTC, MAPK8IP2, GRIN2A, RAG1, S1PR1, GRIN2D, CASP8, GYS1, ORAI2, OSMR, PLA2G4C, APAF1, CREB3L1, PRKAA2, MLKL, ITGA1, BAMBI, GAS1, PLCB4, LTBP1, CD38, STS, PTGS2, NOG, ATP6V0A4, ULK1, AP2A2, MED14, PLAAT3, TRAF1, KIT, FLNC, TBXA2R, DAGLA, RRAGB, COL1A2, SOD2, SLC27A2
Column: 41598_2017_19010_MOESM14_ESM.xlsx-ZsG_vs_LN1-Unnamed_181
Caption: of each CoGE related to each 8 + 2 hallmarks. See also Supplementary Tables **7A**  Supplementary table 7A

Genes (182): SPHK2, PRKAR2B, MTM1, FPR1, LCK, FGF13, GRIN2A, PGK1, TEAD2, TIMP1, FGF2, RASA3, TCF7L2, TCF7, CREB3L1, PLTP, RELB, ACSL4, SERPINE1, CXCL11, SOD2, MRAS, GNAO1, PTPRR, FZD4, EHHADH, PRKAA2, MAGI2, PREX1, TFRC, PLA2G4C, MAPK3, ATP1B1, ADCY6, PLAAT3, WNT7B, BDNF, PDGFD, PPARG, IL15, MYD88, IFNGR1, TF, PDE3B, RAPGEF2, GNG11, SLC27A2, PPP1R3B, CPT1A, TBL1X, ADCY7, CACNB3, PLCE1, BCL3, NLK, ITGB2, SLC16A10, TNFAIP3, PLCG2, ULK1, CASP7, CD8A, ACACB, MMP7, IL1R1, NGFR, RPS6KA2, WNT3, FZD9, PRKCD, CACNG8, PDGFRB, OLR1, SIPA1L2, PPP1R3C, FYN, DUSP3, TLR4, SHC3, GYS1, FADS2, STAT1, TIAM1, KIT, CCNE1, STAT5A, PAK3, PFKFB4, PPP1R3F, PORCN, RRAGB, PAK6, EREG, CXCL1, ARAF, TAB3, RAG1, JAK3, PI4KA, DAAM2, PLAU, CPT1B, S1PR1, TEC, BNIP3, KITLG, KAT2B, CXCL8, NOTCH4, PRKCQ, IL18R1, CXCL12, BTC, CASP8, BAMBI, TGFB2, CD40, HMOX1, ITCH, SORBS1, OCRL, SIPA1, NCOA1, ICAM1, NTRK2, PARD6B, KSR1, SOCS1, RRAS, PTGS2, AKT3, INPP5J, TNFRSF11A, CFLAR, WNT5A, FOXO6, FOXO4, INPP1, ACSL5, FLNB, MAPK11, CACNG7, TH, NOD2, FYB1, FZD7, CSF1, MMP2, LPAR1, GABBR2, RAC2, ENO2, CACNA2D4, FGFR1, TRAF1, IL6, PLCB4, WNT16, DLG4, WTIP, PRKCE, IL1R2, MLKL, DGKG, IL7R, DGKI, VANGL2, CPT1C, MAPK8IP2, FLNC, GNB5, MED14, BMP8B, AGAP2, EPHA2, DUSP2, CCL5, RRAGD, JAK2, GNG4, DUSP8, CACNA1B
Column: 41598_2017_19010_MOESM14_ESM.xlsx-ZsG_vs_LN1-Unnamed_183
Caption: of each CoGE related to each 8 + 2 hallmarks. See also Supplementary Tables **7A**  Supplementary table 7A

Genes (214): IRAK3, CASP8, BCL3, TIAM1, TGFB2, AGAP2, PLAU, BEX3, CD81, CXCL11, PRKAR2B, ICAM1, LCK, NRXN2, ABCA2, CLDN9, MAGI2, NEIL1, HSD11B1, CCNE1, PLCE1, STAT5A, NEO1, MAPK3, GNG4, PIK3AP1, ITGB7, BLVRB, ALDH1A3, MAPK11, HLA-A, PREX1, TNFAIP3, HLA-B, MYD88, TNFRSF11A, PLCB4, BNIP3, APAF1, TIMP1, TYMP, SHISA5, IL7R, VCAN, CLDN1, OCRL, CD22, PARP4, IL18R1, SLC16A10, ITGB2, FZD7, L1CAM, GSTM3, NLRP1, MAOB, ABCD1, PRKCD, MED14, STAT1, INPP5J, NOD2, WTIP, NLK, UBA7, FOXO6, CCL5, MGST2, WNT7B, PAK3, TREX1, PAK6, PLCG2, ABCA1, CLDN23, SDC3, ABCB1, SDC2, ABCA7, GCLM, THOC2, KAT2B, WNT16, PSEN2, TF, CLDN3, FOXO4, RAC2, BDNF, NECTIN2, NOTCH4, TEAD2, S1PR1, ARHGDIB, GNB5, FYN, CR2, JAM2, PARD6B, CREB3L1, RAG1, CD72, TLR4, TAB3, HLA-C, NCOA1, TCF7L2, HMOX1, CXCL8, RPS6KA2, ACP5, HPRT1, PYCARD, TH, SOCS1, PLA2G4C, TCF7, FZD9, RPA4, NEDD4, FMO4, SERPINE1, ULK1, WNT5A, SPN, PDCD1LG2, G6PD, CADM3, IL6, IRAK2, POLD4, NTRK2, BID, BMP8B, GNG11, HLA-G, SELL, NAT1, INPP1, CARD6, PTGS2, GGT7, SOD2, GGT5, PML, CXCL1, MTM1, TEC, DGKI, IFITM1, NCAM1, ARAF, IL15, ATP1B1, CNTNAP1, MAG, CYP2S1, WNT3, ADCY7, PFKFB4, DHDH, JAK3, ITGA4, ITCH, AOX1, DGKG, CD40, DLG4, IL1R1, IGFBP3, MAGED1, CDA, PGK1, PRKCE, SH2B3, GGT1, MLKL, STING1, PTPRM, NXT2, CUL4B, CASP7, CD8A, MGRN1, SDC4, NGFR, SELPLG, AKT3, IFNGR1, NLGN2, FMO3, RELB, JAK2, NRCAM, PRKCQ, ERCC2, ADCY6, GSTM4, CXCL12, CFLAR, PRKAA2, PMAIP1, FMO5, FZD4, SHC3, CARD8, ABCG2, CD274, TRAF1, PI4KA, CSF1, IKBKE, ENO2, TFRC
Column: 41598_2017_19010_MOESM14_ESM.xlsx-ZsG_vs_LN1-Unnamed_185
Caption: of each CoGE related to each 8 + 2 hallmarks. See also Supplementary Tables **7A**  Supplementary table 7A

Genes (123): PDGFD, FZD9, CSF1, AK5, AMPD3, PLCE1, CYB5R2, OLR1, G6PD, NGFR, SERPINE1, PDE2A, SLC27A2, PLCG2, PDE7B, PPARG, FGFR1, RENBP, HPRT1, TXNRD1, PDGFRB, CDA, FGF2, CCNE1, ERCC2, GFPT2, MAPK11, PLA2G4C, FADS2, MAPK3, POLD4, ENTPD8, RPA4, GNG4, NPR2, GRIN2A, IL7R, RAC2, PLTP, TCF7, FOXO6, BNIP3, EHHADH, ADCY7, SOD2, RPE, FZD4, GNE, CA8, PLAAT3, LPAR1, FOXO4, UPRT, HEXA, SHC3, PAPSS2, FGF13, RRAGD, FZD7, SPHK2, RRAS, FPR1, NT5C2, TCF7L2, CPT1C, PAK3, SIPA1, IL6, GNG11, ACSL4, GUCY2C, CA2, WNT5A, SIPA1L2, TIAM1, GNAO1, PARD6B, TYMP, KITLG, PDE3B, KSR1, WNT3, ARAF, PLCB4, ADCY6, ITGB2, PDE4A, WTIP, FYB1, PAK6, GNB5, KIT, WNT7B, CA13, STAT5A, PRKAA2, DLG4, RAG1, BTC, TGFB2, TEAD2, CPT1B, EPHA2, SORBS1, CUL4B, RRAGB, MAGI2, AKT3, CPT1A, ACSL5, WNT16, BMP8B, ULK1, NLK, ADA, NPL, AGAP2, EREG, RASA3, MRAS, RPS6KA2, PTGS2, S1PR1
Column: 41598_2017_19010_MOESM14_ESM.xlsx-ZsG_vs_LN1-Unnamed_187
Caption: of each CoGE related to each 8 + 2 hallmarks. See also Supplementary Tables **7A**  Supplementary table 7A

Genes (219): ADCY6, JAM2, PFKFB4, LAMA4, TIAM1, FGF13, SERPINE1, IL11, IL7R, CXCL12, RRAS, NECTIN2, GNG4, MT1E, PRKCE, PRKCD, CAMK1, FOXO4, SLC40A1, DTX1, DAAM2, ENO2, IL24, COL6A1, TAB3, IL6ST, FGFR1, GABRA2, KCNJ12, TNFRSF11A, IL13RA1, NOD2, IFNGR1, HLA-A, DNM1, TNC, FTH1, ATP1B1, COL5A2, WNT7B, OSMR, PDCD1LG2, GNG11, CXCL11, STXBP1, RAC2, LAMA1, GNAO1, ATP2B4, THBS3, DAGLA, TRAF1, PGK1, UNC13A, CLDN1, APH1B, MYL9, GABRA3, PORCN, GABRG1, CASP7, PREX1, HHIP, COL3A1, KIT, WNT3, CLDN9, TBL1X, CFLAR, SELL, TH, IL2RB, CADM3, WNT16, PRKAA2, ITGA7, MAPK3, SDC3, STAT1, FGF2, TRPM2, BCL3, ATP6V1E1, COL1A1, ITGA2B, BLVRB, CD22, MLKL, CACNA2D4, HMOX1, FTL, CD47, NEO1, SPHK2, PRKCQ, FZD4, STX1B, ATP6V0D2, PLA2G4C, NUMBL, FYN, NCSTN, MAGI2, FZD7, WNT5A, CASP8, RAMP2, ITCH, ITGA4, ATP6V0E2, AKT3, COL1A2, PAK3, SPRED3, CACNB3, CACNG8, CLDN3, RYR1, ITGA11, ARAF, PLCE1, BAMBI, ITGB7, HLA-G, TCF7L2, NOTCH4, TCIRG1, KSR1, KITLG, FZD9, SLC8A1, MYLK, IL7, ADCY7, PAK6, IL18R1, MRAS, JAK2, PDGFRB, GAS1, TCF7, AP2A2, TLR4, NGFR, CCL5, KCNMB4, NRXN2, TF, SELPLG, ADRA1D, CD8A, IL2RG, COL6A3, ITGB2, HLA-C, MMP7, EPHA2, MAG, SOCS1, FAAH, ITGA1, GRIN2A, SCN5A, MT1M, KAT2B, CD38, PSEN2, SHC3, CD40, SDC2, NLK, VANGL2, DTX3, NRCAM, L1CAM, HLA-B, NLGN2, TFRC, SDC4, CACNA1B, TNFAIP3, PLCB4, GNB5, ACE2, PLCG2, CREB3L1, CLDN23, CLCF1, MAPK11, NCAM1, CXCL1, ICAM1, VCAN, NPR2, CXCL8, STAT5A, PTGS2, PTPRM, CNTNAP1, COX7B2, CACNG7, JAK3, IL6, PLAAT3, CSF1, DYNC1I1, COL6A2, PDGFD, RASA3, SPN, COL5A3, ATP6V0A4, COX6B2, TIMP1, ARHGDIB, CD274, LIFR, IL15, COL5A1
Column: 41598_2017_19010_MOESM14_ESM.xlsx-ZsG_vs_LN1-Unnamed_189
Caption: of each CoGE related to each 8 + 2 hallmarks. See also Supplementary Tables **7A**  Supplementary table 7A

Genes (453): GALNT12, ALG10, S1PR3, CTSF, SERPING1, TCIRG1, ITGA7, ADRA2C, NRXN2, S1PR1, GRIN3B, PDCD1LG2, GNAO1, PLA2G15, PLCB4, EDA, OS9, CADM3, MMP2, PPARG, GCNT1, ATP6V1E1, ITGA1, DNAJA1, PIGZ, GNG4, TLR4, ITGA4, KAT2B, SERPINE1, MAGED1, MED14, CTSS, AKR1B1, WNT7B, SLC38A5, NPR2, TGFB2, TNFRSF14, STXBP1, ST3GAL1, OTUD5, TRAM1, IL2RB, TPP1, SELPLG, LAMP3, BAMBI, FGFR1, FZD9, ADCY7, CD274, ABI2, TXK, PLXNA3, COL5A1, TCF7, POFUT2, ATP6AP1, ACTN4, PDIA6, IL7R, F3, RPN2, CPT1B, ORAI2, CD59, SH2B3, COL15A1, TNFRSF19, CLDN9, RRAS, ABCA2, LPCAT2, ATP2B4, TAB3, NLK, PARVA, ADRA1D, CLDN1, IKBKE, NLRP1, SLC1A1, CASP7, FPR1, CPT1A, RAC2, COL3A1, TBXA2R, SEMA5A, IL11, PAK3, STING1, GRIN2A, PRKCD, SORBS1, TNC, ACHE, SDC4, DAAM2, SEMA3D, EDAR, SLIT3, PLTP, IL6ST, OPRL1, MAG, AP2A2, VPS36, OSMR, IL7, THBS3, PTPRM, NPBWR1, GABRG1, ISG15, LDHC, IL13RA1, UGCG, DHX58, SEMA7A, PLAAT3, COL6A3, CREB3L1, COL9A2, EPHA2, MGAT4A, WNT5A, WNT16, IL17RA, IL1R2, FADS2, CD38, TNNC2, ATP6V0E2, PTPRJ, SEMA3C, CASP8, P2RY6, LAPTM4A, CACNA1B, TNFRSF9, PDGFD, PRKCQ, GALNT6, GNB5, LAMP2, ADCY6, C1GALT1C1, BMP8B, EIF2AK2, TNFRSF11A, ABAT, IDS, KIT, IFNGR1, PFKFB4, JAK3, SMAD6, MAGI2, PLEKHO2, BDNF, TFPI, CPT1C, MYL9, PATL1, COL5A3, SSR4, CTTN, TRPC1, HTR1D, SEMA4B, MAPK3, TBL1X, C3AR1, LAPTM5, MAPK11, ST6GAL1, GABRA3, STX1B, FLNB, ACP5, CYP2J2, CA2, MAOB, ITGB2, CARD8, EHD3, CXCL1, B3GALT4, CLCF1, PLAT, TMSB4X, NLGN2, CXCL8, ITGB7, CD8A, PLCE1, COL9A3, KITLG, TNFRSF11B, IL15, NEDD4, NTN4, CA8, PTPRB, PTGFR, F5, PREX1, TH, CHRNA10, ARAF, GBA1, CYBA, TLN2, PLA2G4C, MC1R, MARCKSL1, NGFR, COL13A1, NCOA1, GABBR2, DYNC1I1, PSEN2, UBA7, TRPV4, SELL, DAB2, CLDN3, LIFR, P2RY1, IL6, TIMP1, B4GALNT1, ATP6V0D2, TRAF1, HLA-C, PDE3B, KCNQ4, PGK1, ITGA11, TUBA1A, LAMA1, VCAN, COL5A2, TBKBP1, INHBA, PML, SGSH, NOG, L1CAM, PTGS2, HLA-A, ICAM1, CUL4B, COL1A1, SLC27A2, HLA-B, AGAP2, DLG4, SLC17A5, NXT2, EHHADH, IL18R1, PORCN, IQSEC2, SHANK2, OGT, ATP1B1, SGPP2, CA13, COL1A2, AKT3, PYCARD, PIGB, IDUA, GNG11, PARD6B, NOD2, EPS15, CD22, GPR156, PTAFR, ARSA, MPDZ, THY1, ATP6V0A4, RELB, TIAM1, STX11, ETV6, GABRA2, CSF1, CLDN23, RYR1, IL24, BCL3, ALOX5, NRCAM, LTBP1, TNFRSF8, IL2RG, TLR3, ERO1B, COL18A1, ENPP2, INHBB, NECTIN2, IRAK2, SGPL1, CYLD, FLNC, HRH1, COL6A1, HMOX1, EPHA3, FZD4, COL6A2, CFLAR, PDIA3, C1S, NPFFR2, PLCG2, B3GALNT1, PLPP3, WASF3, CCL5, SRGAP2, CR2, NUP210, PRKCE, SDC3, PSAP, PLD3, ST3GAL6, RAB31, NCF2, INHBC, GRIK2, TEC, ITCH, EPHA4, NGEF, SIPA1, SLC8A1, STAT1, CXCL11, SPRED3, TCF7L2, ACACB, FGF2, RPP25, IRAK3, OLR1, MGRN1, FZD7, NCAM1, CD47, MRAS, DNAJC6, CARD6, PSMB10, LCK, DNM1, NOTCH4, DCN, WNT3, TRPM8, ACSL5, CNTNAP1, PLPP1, F8, MYLK, GSN, CXCL12, ST6GALNAC4, GALNS, SPN, UNC13A, LAMA4, NTRK2, LPAR1, DPP4, P2RX4, EPB41L1, SEMA6C, SH3KBP1, ITGA2B, HLA-G, TUBB2B, ARHGDIB, NRP1, KCNJ12, FGD1, C1R, NEO1, SCN1A, KL, CTSO, ENO2, SMPD1, SOCS1, SHC3, IL1R1, ORAI3, THOC2, GCNT4, ACE2, GRIN2D, UGGT2, EEF1A2, SEMA4C, SLC16A10, TF, KCNMB4, CALR, SPHK2, SHANK3, TNFAIP3, CD40, STAT5A, VANGL2, JAM2, MMP7, TFRC, PDIA4, EPHB6, PLAUR, SELENOS, EPHB2, JAK2, PROC, PSMB9, SDC2, P2RY2, CD68, ETV7, PAK6, PDGFRB, RAMP2, TRPA1, MLKL, ROBO3, HEXA, PDE2A, PLAU, FYN, BEX3, RPS6KA2, NAGA, MYD88, ACSL4, FGF13
Column: 41598_2017_19010_MOESM14_ESM.xlsx-ZsG_vs_LN1-Unnamed_191
Caption: of each CoGE related to each 8 + 2 hallmarks. See also Supplementary Tables **7A**  Supplementary table 7A

Genes (379): SHC3, GUCY2C, FTL, JAK3, ASS1, TRPM4, B3GALNT1, PAPSS2, IL2RB, ADCY6, CDA, PTPRR, PKN3, RRAGB, TLR4, MITF, HACD1, CA8, RPS6KA2, ACSL4, TF, STAT5A, CPT1C, TNNC2, SGSH, ABCD1, OLR1, SGPP2, CD68, NCOA1, GNAO1, GSTM4, BTC, STX11, HYAL4, INPP1, GCNT1, ENPP2, BID, PRKCE, RASA3, ADA, GBE1, UPRT, ATP6AP1, WNT16, ITGA7, ENTPD8, IGFBP3, PLOD1, MYL9, AMPD3, KAT2B, KITLG, CA2, GRIN2D, GCLM, RYR1, SMPD1, IL6, IL7, NAT1, PKN1, ADCY7, TCF7, PRKAR2B, COL5A2, GCNT4, TNC, RAPGEF2, CACNB3, PLOD2, RELB, DUSP3, GNG4, PLA2G15, ASGR1, B4GALNT1, GALM, NPR2, LAMA4, FADS1, RENBP, MAPK3, CTSS, XYLT1, KCNMB4, FOXO4, PXMP4, ADRA1D, ULK1, POFUT2, PFKFB4, STS, RPE, LPCAT3, CYP11A1, EREG, ALOX5, CACNA1B, CKM, P4HA1, AMDHD1, COL1A2, TRPC1, DGKG, RPN2, CYB5R2, ABAT, GBA1, PDIA4, ST3GAL1, B3GNT7, MTM1, DDO, CPT1A, COL15A1, ACSL5, COX6B2, LPIN3, ITGA11, PECR, PHLPP2, MRAS, PAK3, GGT5, COL13A1, ADRA2C, B3GALT4, GNG11, FGF2, GGT1, CSGALNACT1, LAMA1, AK5, HPRT1, PHYH, PPP1R3F, FZD7, TPP1, LDHC, ITGA4, ST6GAL1, PIGZ, C1GALT1C1, NCEH1, ST3GAL6, IDS, INPP5J, AGPAT4, KL, AACS, APAF1, GABBR2, TAF1, GYS1, LCAT, IFNGR1, TGFB2, GRIN2A, PDGFD, ABCA1, CYP2J2, HMGCS1, ATP6V0D2, SGPL1, CACNG7, CYP2S1, CACNG8, GSTM3, FADS2, TXNRD1, DUSP8, FGF13, PSMB9, KSR1, DGKI, TIMP1, OCRL, CTSO, PSAP, ECH1, PRKAA2, CHST2, SLC8A1, MSMO1, G6PD, PLCE1, ATP6V0E2, HMOX1, ACE2, NPL, P2RX4, GALNS, AKR1B1, OGDHL, RRAGD, PDE2A, NGFR, PLCG2, STRADB, PGK1, MAOB, AOX1, PIK3AP1, MBOAT7, IL7R, CTH, LAPTM5, HMGCL, GNB5, NUDT7, FLNB, TIAM1, NAGA, RAC2, TYMP, OGT, LAMP2, PLA2G4C, SLC27A2, COL6A2, STAT1, PLAAT3, PTGS2, CHPF2, DGAT2, ABCG2, IL1R2, IL4I1, HRH1, PI4KA, COL9A3, EHHADH, GALNT12, HSD11B1, MGAT4A, TCIRG1, ITGB7, FZD9, ITGA2B, FGFR1, MAPK11, MGST2, IL1R1, PDE3B, SERPINE1, ABCB1, MC1R, DNMT3A, MMP2, KIT, DHDH, UGCG, HAAO, PTGES, SLC17A5, COL6A3, ORAI2, ATP6V1E1, MAN2B2, NOTCH4, SDSL, MYLK, CREB3L1, HEXA, STX1B, TBXA2R, CD38, MAPK8IP2, SHISA5, CASP8, ATP6V0A4, PTGFR, ST6GALNAC4, ETNK2, OSMR, PTAFR, SLC1A1, ACHE, DPP4, ABCA2, ITGA1, POLD4, ATP2B4, ASPNAT, ATP1B1, NTRK2, IDUA, ENO2, MTHFR, PON3, PLTP, GALNT6, SPHK2, PAK6, DUOXA2, CTSF, ORAI3, LAMP3, COL5A1, TH, COL1A1, SLC16A10, COL9A2, CCNE1, WNT5A, NMNAT2, PLPP3, TCF7L2, COL3A1, CYP7B1, BLVRB, ACP5, WNT7B, GNE, CH25H, ACADS, PDE4A, PMAIP1, MED14, GFPT2, BDNF, THBS3, PPP1R3C, PDE7B, SMOX, ALG10, DUOX2, PRKCD, ACACB, AKT3, PLD3, FLNC, ARAF, CEL, NNT, RRAS, TFRC, ERCC2, FYN, CACNA2D4, SLC52A3, NLK, PLPP1, CSF1, SOD2, ACAA2, CA13, GATM, LPAR1, EPHA2, PIGB, COX7B2, SOCS1, LPCAT2, FTH1, PPP1R3B, COL5A3, SORBS1, PLCB4, DHRS3, GLCE, PDGFRB, LAPTM4A, CPT1B, NT5C2, ALDH1A3, FZD4, KYNU, COL6A1, ARSA, JAK2, PSMB10, GGT7, PPARG, WNT3, IL2RG, DUSP2
Column: 41598_2017_19010_MOESM14_ESM.xlsx-ZsG_vs_LN1-Unnamed_193
Caption: of each CoGE related to each 8 + 2 hallmarks. See also Supplementary Tables **7A**  Supplementary table 7A

Genes (283): GNG11, OSCAR, CD40, CXCL8, JAK3, IL2RG, ACTN4, SPRED3, PRKAR2B, ITCH, NEO1, MED14, CASP7, TFPI, APAF1, COL6A1, F3, PIK3AP1, C1S, TAPBP, PDIA3, CXCL11, F8, PDCD1LG2, PLCG2, PREX1, IFITM1, TCF7L2, TNFRSF9, NLGN2, CUL4B, TREX1, C3AR1, P2RY1, ATP6V0A4, GSN, TUBA1A, NCF2, ISG15, PRKCQ, ITGA11, ACSL4, STAT5A, PLAU, PLCB4, CD1D, TRAF1, MARCKSL1, TGFB2, MITF, BID, SDC2, SDC3, RELB, MAPK3, TNFRSF19, OLR1, TLN2, IL11, JAM2, FYN, PAK6, CD22, RPP25, MTM1, CLDN3, INPP1, MYD88, SLC16A10, BMP8B, TNFRSF14, CCL5, AGAP2, WNT3, HLA-C, SHC3, EPS15, MAGI2, THY1, NCOA1, IL7, CYLD, TAB3, PLA2G4C, DNM1, ACACB, STING1, PRKCE, TNFRSF11A, WASF3, OSMR, RAB31, IQSEC2, TNFAIP3, SERPINE1, LIFR, TNFRSF8, L1CAM, SIPA1, DLG4, CADM3, PLA2R1, SOCS1, CNTNAP1, WTIP, MGRN1, ACP5, DNAJC6, PYCARD, DGKG, ATP6V0E2, SELPLG, CYBA, IFNGR1, NRXN2, JAK2, CORO1A, ICAM1, ARAF, IRAK3, IL1R2, CASP8, TNFRSF11B, STAT1, FZD4, BCL3, KAT2B, ADCY7, TCF7, IL15, ITGA2B, CTSS, CD72, KIT, CARD6, SELL, DHX58, CSF1, INPP5J, UTP14C, IL6, CD38, CD59, UBA7, PLEKHO2, CPT1C, ATP1B1, AKT3, TBXA2R, CARD8, OCRL, CLDN1, MRC2, MMP2, CD81, FZD7, NECTIN2, NXT2, FZD9, IL1R1, SPHK2, NOTCH4, SERPING1, IL18R1, TEAD2, ITGA7, LAMA4, NOD2, TCIRG1, GNG4, PLAUR, ITGB2, MAPK11, IL2RB, PTGS2, COL6A3, NRCAM, CD8A, CLDN23, IKBKE, WNT16, VPS36, SQSTM1, TIAM1, ULK1, PDGFRB, LCK, PLPP3, PPARG, OTUD5, CXCL12, NEDD4, CXCL1, CPT1A, RAC2, KITLG, ATP6AP1, PLAT, INHBB, IL7R, PROC, PRKCD, CD274, FHL2, CREB3L1, IRAK2, CPT1B, TLR3, LAMA1, DGKI, HLA-G, AP2A2, MYL9, NCAM1, IL13RA1, PRKAA2, ATP6V1E1, ADCY6, ITGA1, B2M, SPN, NLRP1, NGFR, ACSL5, INHBC, CALR, CFLAR, COL5A1, VCAN, UTP14A, SH3KBP1, MYLK, ITGB7, C1R, PML, PTPRM, LAMP2, EDAR, COL6A2, PLCE1, TXK, COL3A1, CR2, TUBB2B, ULBP2, CD47, SMAD6, TFRC, TEC, COL5A3, THBS3, PI4KA, WNT5A, TBKBP1, PLPP1, MAG, IL24, COL1A2, CLDN9, WNT7B, PAK3, IL6ST, TH, TLR4, IL17RA, COL5A2, ATP6V0D2, DAB2, SDC4, HLA-B, EHD3, ITGA4, HLA-A, EDA, DYNC1I1, GNB5, MLKL, PARD6B, TNC, F5, CLCF1, INHBA, COL1A1
Column: 41598_2017_19010_MOESM14_ESM.xlsx-ZsG_vs_LN1-Unnamed_195
Caption: of each CoGE related to each 8 + 2 hallmarks. See also Supplementary Tables **7A**  Supplementary table 7A

Genes (127): STAT1, JAK3, DNMT3A, FZD4, ZFPM2, TIAM1, HLA-G, PDGFRB, FLNB, MGST2, EGR2, SDC2, BID, ARAF, HHIP, GSTM3, APAF1, VIM, TNC, TFE3, TYMP, SOCS1, HHEX, TRAF1, KIT, ZEB1, MITF, MMP2, PLCE1, H2BC12, FLI1, IGFBP3, PBX1, TCF7, CASP8, WNT3, SDC4, TLR4, LYL1, MAF, RECK, FGFR1, ATP6V0D2, IL6ST, KDM6A, STAT5A, TGFB2, KAT2B, PRKCE, ETV6, EIF2AK2, IL2RB, LUM, CD40, KITLG, FGF13, NAT1, H2BC21, PPARG, TWIST2, IL6, TIMP3, BMF, RAC2, PMAIP1, MMP16, NFKBIZ, SHC3, TMPRSS2, HMOX1, PIM2, SP100, TWIST1, IGF2, HOXA10, PLCG2, GSTM4, LMO2, HOXA11, FGF2, ACTN4, TCF7L2, ALDH1A3, PLAT, GSN, NGFR, MAPK11, PLAUR, FLNC, DCN, WNT7B, ABCB1, ETV7, EPAS1, HLA-B, CTTN, WNT16, FZD7, HLA-C, PAK6, RARB, NKX3-1, PLAU, PAK3, WNT5A, ARNT2, ITGA2B, FZD9, LAMA4, CXCL8, HOXD10, HLA-A, PDGFD, NOTCH4, LAMA1, PTGS2, MAPK3, HSD11B1, ZEB2, AKT3, IL1R2, ITGB7, CCNE1, CREB3L1, MRAS, PML, RRAS
Column: 41598_2017_19010_MOESM14_ESM.xlsx-ZsG_vs_LN1-Unnamed_197
Caption: of each CoGE related to each 8 + 2 hallmarks. See also Supplementary Tables **7A**  Supplementary table 7A

Genes (239): H2BC12, BID, VIM, BNIP3, PTGS2, HLA-G, CORO1A, CSF1, CXCL8, ALOX5, TCIRG1, CD8A, GNAO1, TCF7, GNG4, SEPTIN6, ARHGEF26, ITGB2, PML, H2BC21, CACNG8, EIF2AK2, PKN1, RAG1, PKN3, SP100, MAPK11, NEDD4, BACE1, PAX6, AP2A2, ITGA2B, NCAM1, CCNE1, SGCB, PPARG, APOL1, PDIA4, CTSS, STAT5A, GRIN2D, PDE3B, C3AR1, GNG11, POLD4, MAF, NCF2, COL1A2, TUBA1A, ACP5, TRAF1, RPA4, FPR1, PDE4A, CD38, DNAI1, COL5A2, PINK1, IL2RG, ITCH, ITGA7, SPHK2, PRKAA2, SNCAIP, TLR4, HLA-B, PRKCQ, NXT2, TRIM21, MSX2, ADCY6, UBA7, EGR2, CXCL1, WNT5A, FZD4, APH1B, FZD7, AKT3, CTTN, ITGA11, C1S, MRAS, ITGA4, MAPK3, GABRA3, LCK, COL1A1, APBB1, CACNG7, RPS6KA2, RELB, CD81, C1R, KDELR1, ENTPD8, SHC3, CLDN9, GNB5, LRP1, IKBKE, ATP6V0A4, PDE7B, CLDN1, PRKCE, ITGA1, NTRK2, TNFRSF14, SDC2, CR2, GPSM1, CFLAR, APAF1, KDELR3, TUBB2B, SPN, IL6, JAM2, TP53INP1, RORA, FLNB, PLA2G4C, WNT3, ADA, GABRG1, CALR, TMPRSS2, IL1R2, LAMP2, PTAFR, GRIN3B, ATP6AP1, IL1R1, GABRA2, CASP7, PLCG2, ATP6V1E1, GATA3, FYN, RRAS, TGM2, ACTN4, HHEX, PYCARD, FLNC, PRKCD, ICAM1, KRT18, CXCL12, CYBA, DNM1, SERPINB1, FANCF, ARAF, COX7B2, JAK2, IL7R, SERPINB9, WNT7B, MYD88, RYR1, HNF4G, KAT2B, NECTIN2, CPE, TH, CD40, THBS3, ICA1, TLN2, CACNA2D4, SERPING1, PSEN2, PDGFRB, EEF1A2, FZD9, NOD2, COX6B2, SERPINE1, IRAK2, CASP8, MRC2, PLCB4, IL15, CACNA1B, GYPC, ITGB7, APOE, DLG4, IL18R1, GRIN2A, WNT16, HLA-C, SOCS1, SELPLG, CACNB3, TGFB2, MACROH2A2, COL5A1, IFNGR1, RNASEL, DYNC1I1, BDNF, RAC2, NCSTN, ATP6V0D2, CREB3L1, NRP1, LAMA4, SLC8A1, SOD2, GABBR2, NKX6-1, MAOB, HLA-A, CCL5, COL5A3, IL11, TLR3, NR5A2, JAK3, ADCY7, UCHL1, MX1, ATP6V0E2, PLA2R1, COL3A1, TNFRSF11A, STAT1, CLDN23, TNFAIP3, IL2RB, PDE2A, MARCKSL1, TCF7L2, CD1D, KSR1, CLDN3, LAMA1
Column: 41598_2017_19010_MOESM14_ESM.xlsx-ZsG_vs_LN1-Unnamed_199
Caption: of each CoGE related to each 8 + 2 hallmarks. See also Supplementary Tables **7A**  Supplementary table 7A

Genes (149): EEF2, SFN, PERP, SESN2, EIF4B, RPS6KA1, PIK3CB, PIAS4, PRKX, HMMR, E2F5, ITGA10, PITX2, KCNB1, YWHAE, INHBE, MED16, TAS2R5, INSR, TAF9, CHEK2, ECSIT, IL12RB2, RAC3, CDK7, HSD17B8, SOX2, EIF4EBP1, MAPKAPK3, APC2, CCNB1, STK11, CTNNBIP1, COL4A1, CPLX1, PFKM, CLTB, SERPINB5, E2F2, RUVBL1, LPAR6, FGFR4, RPS6, PDHA1, ZMAT3, ESR1, PARD6A, PER1, NF2, CDS1, NPAS2, CDC20, CISH, FGFR3, BUB1B, SKP2, NOTCH1, SKP1, SLC27A5, FOXO3, TEAD4, CCNA2, HDAC3, IL20RA, GAB2, TYK2, PTTG1, CDC26, SPP1, ACSBG2, ADCY9, MAD2L1, CDC37, HSD11B2, RAPGEF6, FKBP4, GADD45B, TICAM1, SPRY4, MYC, RXRB, ATP6V0B, THEM4, FKBP5, CAMK2D, MAPK10, AKR1D1, CAB39L, NR1D1, CAMK2B, SCD5, GTF2H2C, FZR1, SLC2A4, PLK1, RAPGEF5, STEAP3, IL6R, CYP1A1, TBPL1, STK3, CFTR, WNT10B, GHR, PLA2G4E, ORC2, COL2A1, TAF7, F2R, DBF4, ATP6V1E2, PPP2R5D, SOCS7, SPRY2, GNA15, TP73, CNTF, EDN1, SLC27A6, CDC25C, MCL1, FZD6, TAF5, VDAC3, HMGCR, RAB3A, GABRG2, HSD17B1, TBP, GTF2H4, DDIT4, CCND2, GLI1, SESN1, PLA2G12A, NKD1, ARRB2, GUCY1A1, MLST8, UGT1A6, PGAM5, EIF4E, SFRP1, LPAR2, SPRY1, LPAR3, TAF11, RPS6KB2, CAMKK1
Column: 41598_2017_19010_MOESM14_ESM.xlsx-ZsG_vs_LN1-Unnamed_201
Caption: of each CoGE related to each 8 + 2 hallmarks. See also Supplementary Tables **7A**  Supplementary table 7A

Genes (90): CCNB1, RAC3, SCD5, SOX2, TICAM1, FKBP5, CTNNBIP1, CAMK2D, MAPKAPK3, APC2, CDC26, MAD2L1, E2F2, CDS1, SLC2A4, MYC, SFRP1, PTTG1, WNT10B, SKP2, CAB39L, NKD1, ARRB2, CDC20, EIF4EBP1, LPAR3, GRK6, ORC2, INSR, CHEK2, RAPGEF5, FOXO3, DDIT4, NF2, LPAR2, RUVBL1, MED16, EIF4B, PLA2G12A, SLC27A5, MAPK10, RAPGEF6, ECSIT, FKBP4, CDC25C, RPS6, MLST8, CAMK2B, ADCY9, F2R, SFN, SOCS7, TEAD4, STK3, FZD6, HDAC3, ACSBG2, PARD6A, STK11, PRKX, FZR1, BUB1B, CCNA2, CCND2, EDN1, RPS6KB2, GAB2, YWHAE, IL6R, PIK3CB, PLA2G4E, PIAS4, RPS6KA1, EIF4E, SKP1, E2F5, CDK7, RXRB, DBF4, TP73, PRKAR1B, ESR1, NOTCH1, GADD45B, FGFR3, PLK1, PDHA1, CISH, FGFR4, SLC27A6
Column: 41598_2017_19010_MOESM14_ESM.xlsx-ZsG_vs_LN1-Unnamed_203
Caption: of each CoGE related to each 8 + 2 hallmarks. See also Supplementary Tables **7A**  Supplementary table 7A

Genes (151): GTF2H2C, TP73, INSR, ETF1, DPYS, EIF4EBP1, CYP1A1, RXRB, STK3, HDAC3, RNASEH2A, CDS1, SOCS7, BUB1B, PPP2R5D, TEAD4, TOP3A, ORC2, PELO, NOTCH1, CDK7, PIAS4, STEAP3, POLR3G, POLR1C, KLHL13, ODC1, CAMK2B, RBM8A, CDC34, GRK6, IMPDH1, PYM1, EDN1, FIP1L1, ATG4D, PIK3CB, SKP2, TICAM1, ESR1, MYC, PRPF8, IMPDH2, LSM2, IL18, PLK1, PERP, PMS2, PRKAR1B, UBE2G2, NEIL2, NF2, SRM, GLUD2, CUL7, IL6R, GLUD1, GTF2H4, RFC4, BUD31, DBF4, POLR2H, RAC3, CDC20, ABCG1, PARD6A, SOX2, CHEK2, THOC3, POLR2E, SLC2A4, CDC25C, CCND2, FZD6, KEAP1, CHERP, SNRPE, ZMAT3, ADH5, CNTN1, EME1, PLA2G4E, E2F5, ATG4C, MAD2L1, CAMK2D, ABCA12, UPF1, SNU13, CISH, RAD23A, PPIL1, ARRB2, SNRPD1, GGCT, CDC26, LSM7, UBE2G1, YWHAE, HNRNPA3, MAPK10, MID1, SF3B5, SRSF7, RPS6KB2, PABPC3, GADD45B, PRKX, GAB2, SESN2, CASP6, E2F2, MED16, TXNL4A, WNT10B, PTTG1, GSTP1, FZR1, LSM4, CCNB1, STK11, SESN1, RPS6, APC2, GCLC, SFN, RPS6KA1, PGAM5, UGT1A6, CFTR, UCK2, NCAM2, NAA38, FLAD1, ADCY9, SERPINB5, PRPF4, RPA1, NKD1, UPP1, SKP1, OCLN, ENDOG, NTHL1, GSS, FOXO3, PDHA1, CCNA2, TNFRSF10A, EIF4E, ICAM3
Column: 41598_2017_19010_MOESM14_ESM.xlsx-ZsG_vs_LN1-Unnamed_205
Caption: of each CoGE related to each 8 + 2 hallmarks. See also Supplementary Tables **7A**  Supplementary table 7A

Genes (117): MLST8, GFUS, GUCY1A1, RPA1, POLR2D, MAPKAPK3, GLUD2, EIF4E, RFC4, LPAR3, POLR1H, TXNRD3, NME1, WNT10B, CA5B, F2R, DHODH, CDC26, DBF4, GTF2H2C, PFKM, NT5M, SFN, CCNB1, E2F2, PARD6A, FZR1, PDE5A, EIF4EBP1, INSR, ADCY9, CCNA2, NKD1, RPS6KA1, TEAD4, ORC2, RXRB, SLC2A4, PPP2R5D, E2F5, RAC3, GART, ACSBG2, NUDT2, CAMK2B, UPP1, SLC27A5, SOX2, CDK7, FOXO3, PLK1, DDIT4, POLR2H, DPYS, CAMK2D, PGLS, PRKX, STK3, APC2, PTTG1, CAD, PLA2G12A, MAPK10, CAB39L, RAD23A, PLA2G4E, RPS6, MAD2L1, GLUD1, YWHAE, CYB5R1, NF2, RPS6KB2, BUB1B, UCK2, FGFR4, POLR2E, DCTPP1, POLR1E, FZD6, PIK3CB, RNASEH2A, RAPGEF5, GAB2, APRT, SCD5, SKP2, EIF4B, SKP1, ENTPD1, ADSL, PAPSS1, GTF2H4, CA12, POLR1C, NTPCR, FGFR3, GLUL, RAPGEF6, IMPDH1, MYC, STK11, NT5C, POLR1B, GADD45B, NUDT16, CDC20, LPAR2, CCND2, NME2, PRPS2, SLC27A6, TP73, IMPDH2, CDC25C, CHEK2, POLR3G
Column: 41598_2017_19010_MOESM14_ESM.xlsx-ZsG_vs_LN1-Unnamed_207
Caption: of each CoGE related to each 8 + 2 hallmarks. See also Supplementary Tables **7A**  Supplementary table 7A

Genes (94): PIK3CB, RPS6KB2, CAMK2D, IL20RA, UQCRH, COX10, CYC1, UQCR11, RAC3, OCLN, INSR, EIF4EBP1, HMBS, TYK2, SFRP1, HSD11B2, EDN1, PPOX, SPRY1, NR3C2, APC2, GHR, CPLX1, PRKX, FGFR4, MAPKAPK3, PLA2G4E, GAB2, ICAM3, ATP6V0B, SPRY4, WNT10B, ARRB2, RAB3A, MAPK10, IL12RB2, SPP1, UQCRB, EIF4E, THOP1, NCAM2, HMMR, IL6R, CCND2, RPS6, FGFR3, GLI1, UQCRQ, EEF2, STEAP1, PIAS4, ESR1, RUVBL1, CAMK2B, RGS2, COL4A1, COL2A1, ADCY9, ATP6V1E2, EPRS1, NKD1, CTNNBIP1, COX4I1, MYC, SKP1, FOXO3, COX8A, GRK6, HMOX2, GUCY1A1, NLN, PGAM5, DYNC2H1, SOCS7, UQCRC1, CAMKK1, SPRY2, CNTF, GABRG2, UQCR10, RAPGEF5, CLTB, ATOX1, UGT1A6, PLA2G12A, COX7C, NOTCH1, ITGA10, PPP2R5D, SFN, FZD6, PDHA1, CNTN1, CISH
Column: 41598_2017_19010_MOESM14_ESM.xlsx-ZsG_vs_LN1-Unnamed_209
Caption: of each CoGE related to each 8 + 2 hallmarks. See also Supplementary Tables **7A**  Supplementary table 7A

Paper: PMC5792437 (part 46 of 66)
